Source: Rummagene, which extracts columns of genes from supplementary tables. Genes are given as human symbols even where the study used another organism, and not in the table's order.

Genes (8): GCKR IGF1 CYP19A1 TCF7L2 ADCY5 SUSD4 ADRA2A POM121C
Column: main.nxml--Locus
Caption: effects on both BMD and glycemia (bivariate p ≤ 5 × 10−6) (STAR methods; **Table 1**)  Independent loci implicated by CP-ASSOC for association with both BMD and glycemic traitsTraitGCKRrs1260326IGF1ADRA2Ars11195496TCF7L2CYP19A1intronicADCY5rs11717195POM121CSUSD4

Genes (34): ADRA2A IGF1 RUNX1 PTCH1 PPP1CB CCDC170 FYCO1 SLC25A16 PDGFC SUSD4 TCF7L2 FAM53B SOX6 PKDCC MEPE APCDD1 DIS3L2 BRWD1 GCKR PKIA CYP19A1 APEH DAG1 SAMD12 EYA1 ADCY5 ZBTB20 LGR4 RELA POM121C MACF1 CSTPP1 GRB10 MEF2C
Column: mmc2.xlsx-Table_S1-Unnamed_1
Caption: Figure 1A, as well as individually with both FNBMD and HOMA-B (Tables 1 and **S1**)  Table S1. Independent loci implicated by CP-ASSOC for association with both bone mineral density and glycemic traits and their effect on BMD, fracture, and type 2 diabetes, related to Table 1In addition, associations discovered using the eLX and MTAG bivariate association tools. These follow the format of Table 1 and detail the bivariate association replications using eLX and MTAG. Additional details are provided for CP-ASSOC associations at all loci, and for eLX and MTAG at the 3q21.1 (ADCY5) locus. For each SNP, the association Z scores for each trait and the resulting CP-ASSOC pleiotropy p values are recorded. MTAG filters to SNPs in HapMap3 and thus only these three SNPs were tested. Bivariate SNP associations for MTAG discovered using CP-ASSOC

Paper: PMC7928941
